Paper: PMC7725875
Source: Rummagene, which extracts columns of genes from supplementary tables. Genes are given as human symbols even where the study used another organism, and not in the table's order.

Column: fphar-11-574638.nxml--Metabolites
Caption: et al., 2012; Zeng et al., 2018. In this study, 15 catabolites were detected (**Table 3**)  The catabolic metabolites in rats after oral administration of 48.51 mg/kg pinostrobinC1C2C3C4C5C6C7C8C9C10C11C12C13C14C15
Genes (10): C12orf57 C2 C3 C4A C5 C6 C7 C9 PLAC8 SUPT20H
